Paper: PMC8415373 (part 5 of 5)
Source: Rummagene, which extracts columns of genes from supplementary tables. Genes are given as human symbols even where the study used another organism, and not in the table's order.

Column: supp_gr.275677.121_Supplemental_Table_S5.xlsx-HG00353-Gene
Caption: Supplemental Material
Genes (52): AKAP17A, ALG13, ARMCX3, BCAP31, C1GALT1C1, CD99L2, CLIC2, DDX3X, DKC1, DOCK11, EIF2S3, ELF4, EOLA1, HDAC8, IDS, INTS6L, ITM2A, MAGEH1, MBNL3, MORF4L2, MSL3, MTMR1, NXT2, P2RY8, PDK3, PIR, PRICKLE3, PRPS2, SASH3, SAT1, SEPTIN6, SH3BGRL, SLC25A43, SLC25A5, SLC9A7, SMS, SNX12, STK26, STS, SUV39H1, TASL, TBC1D25, TCEAL4, TMSB4X, TRAPPC2, TXLNG, UBA1, UPRT, VBP1, WWC3, XIAP, ZBED1

Column: supp_gr.275677.121_Supplemental_Table_S5.xlsx-HG00364-Gene
Caption: Supplemental Material
Genes (59): AKAP17A, APOO, ARHGAP4, ARMCX3, ASMTL, ATP7A, BTK, CD99L2, CXorf38, CYBB, CYSLTR1, DOCK11, DYNLT3, EIF2S3, ELF4, HTATSF1, ITM2A, KDM6A, LAMP2, MAGED2, MAGEH1, MAP7D3, MSL3, MTMR1, PDK3, PHF6, PHF8, PIR, PRKX, RLIM, RPS6KA3, SEPTIN6, SH3BGRL, SLC25A43, SLC25A6, SLC35A2, SLC38A5, SLC9A7, SNX12, STAG2, STEEP1, STK26, SUV39H1, TAF9B, TASL, TBC1D25, TFE3, TIMM17B, TIMP1, TLR7, TMSB4X, TRAPPC2, TRMT2B, UBL4A, XIAP, ZBED1, ZFX, ZMYM3, ZNF275

Column: supp_gr.275677.121_Supplemental_Table_S5.xlsx-HG00373-Gene
Caption: Supplemental Material
Genes (64): AKAP17A, ALG13, APEX2, ARHGAP4, ATP6AP1, ATP7A, BRCC3, CCDC22, CLIC2, DDX3X, DNASE1L1, DOCK11, EDA2R, ELF4, EMD, FAM199X, FLNA, GDI1, GPR174, GRIPAP1, GTPBP6, HAUS7, HCFC1, HUWE1, KDM6A, LAMP2, MAGEH1, MBTPS2, MORF4L2, NONO, NSDHL, PGRMC1, PIR, PLCXD1, PRKX, RBM10, RBM41, RPL10, RPS4X, SAT1, SLC25A43, SLC25A5, SLC25A6, SMC1A, SNX12, STK26, TBL1X, TCEAL4, TIMP1, TLR7, TMEM164, TMSB4X, TRAPPC2, TXLNG, UPRT, VBP1, VMA21, WWC3, XIAP, ZBED1, ZBTB33, ZNF182, ZNF275, ZNF75D

Column: supp_gr.275677.121_Supplemental_Table_S5.xlsx-HG00378-Gene
Caption: Supplemental Material
Genes (70): AKAP17A, ARHGAP4, ARMCX5, ASMTL, ATP7A, BCAP31, BTK, CCDC22, CXCR3, DHRSX, DMD, DOCK11, EIF1AX, EIF2S3, ELF4, ERCC6L, FAM199X, GSPT2, HCCS, HNRNPH2, IDS, IL3RA, INTS6L, ITM2A, JADE3, KDM6A, KIF4A, LAMP2, MAGED1, MAGED2, MAP7D2, MBTPS2, MED14, MMGT1, MOSPD2, NONO, NXT2, PHF6, PHF8, PHKA2, PIGA, PRICKLE3, PRKX, PUDP, RBM41, RPS4X, RPS6KA3, SASH3, SH3BGRL, SLC9A6, SMS, SNX12, TAB3, TASL, TBC1D25, TBL1X, TCEAL4, TFE3, TRAPPC2, TRMT2B, TSC22D3, TXLNG, VMA21, WWC3, XIAP, ZBTB33, ZDHHC9, ZMYM3, ZNF275, ZNF75D

Column: supp_gr.275677.121_Supplemental_Table_S5.xlsx-HG00379-Gene
Caption: Supplemental Material
Genes (55): AKAP17A, APOO, ASMTL, BTK, CD99L2, CYBB, DHRSX, DYNLT3, EDA2R, EIF2S3, ELF4, FAM199X, FUNDC1, GRIPAP1, HCFC1, IRAK1, ITM2A, LAMP2, MAP7D3, MED12, MED14, MSL3, MTMR1, NSDHL, P2RY8, PDK3, PGK1, PRICKLE3, PRKX, SASH3, SAT1, SH3BGRL, SLC25A43, SLC25A5, SLC25A6, SLC35A2, SLC38A5, SNX12, SUV39H1, TASL, TBL1X, TFE3, TIMM17B, TIMP1, TRAPPC2, TXLNG, VMA21, WAS, WWC3, XIAP, ZBED1, ZBTB33, ZDHHC9, ZFX, ZNF275

Column: supp_gr.275677.121_Supplemental_Table_S5.xlsx-HG00380-Gene
Caption: Supplemental Material
Genes (49): AKAP17A, ALG13, APOO, ARHGAP4, ARMCX3, C1GALT1C1, CLIC2, CYBB, DYNLT3, EIF1AX, EIF2S3, ELF4, FMR1, HCCS, IDS, ITM2A, KDM5C, KDM6A, LAMP2, MAP7D2, MED12, MTMR1, NONO, P2RY8, PDHA1, PHF6, PUDP, SAT1, SEPTIN6, SH3BGRL, SLC9A7, SNX12, STK26, TASL, TCEAL4, TIMM17B, TIMP1, TMSB4X, TSPYL2, UBL4A, UTP14A, VBP1, WWC3, XIAP, ZBED1, ZBTB33, ZFX, ZMYM3, ZNF275

Column: supp_gr.275677.121_Supplemental_Table_S5.xlsx-NA06989-Gene
Caption: Supplemental Material
Genes (51): AKAP17A, ALG13, ARHGAP4, ARMCX2, BTK, CD99L2, CXorf38, DKC1, DMD, EDA2R, EIF2S3, ERCC6L, GPC4, GTPBP6, HMGN5, HNRNPH2, HUWE1, IDS, ITM2A, MAGED1, MAGED2, MAP7D3, MED12, MED14, MORF4L2, MSL3, NONO, NXT2, PGRMC1, PIR, PLP2, PUDP, RBM3, SASH3, SH3BGRL, SLC9A7, SMC1A, SNX12, STK26, STS, TASL, TBC1D25, TCEAL4, TLR7, TSR2, UBA1, USP9X, VMA21, ZBED1, ZBTB33, ZNF275

Column: supp_gr.275677.121_Supplemental_Table_S5.xlsx-NA12156-Gene
Caption: Supplemental Material
Genes (67): AKAP17A, ARHGEF6, ARMCX2, ARMCX3, ARMCX6, BTK, CCDC22, CD99L2, CENPI, CXorf38, DOCK11, ELF4, ERCC6L, FAM199X, FMR1, GTPBP6, HAUS7, HUWE1, IDS, IL1RAPL1, IL2RG, IL3RA, ITM2A, KIF4A, MAGED2, MAGEH1, MECP2, MED14, MTMR1, NKRF, NXT2, P2RY8, PDHA1, PDK3, PHF8, PIR, PLCXD1, PRKX, PRPS2, PUDP, RBM10, RPL10, SASH3, SAT1, SEPTIN6, SLC25A43, SLC25A5, SLC9A7, SMC1A, SMS, STK26, STS, TBC1D25, TBL1X, TFE3, THOC2, TLR7, TMEM164, TMSB4X, TRMT2B, TSR2, TXLNG, UTP14A, XIAP, ZDHHC9, ZFX, ZNF75D

Column: supp_gr.275677.121_Supplemental_Table_S5.xlsx-NA12249-Gene
Caption: Supplemental Material
Genes (46): AKAP17A, ARHGAP4, ARMCX3, BRCC3, BTK, CCDC22, CD99L2, CFP, DHRSX, DKC1, EIF2S3, EMD, FAM3A, FLNA, G6PD, GRIPAP1, HNRNPH2, IDS, LAGE3, LAMP2, MAGED2, MED14, MORF4L2, MTMR1, P2RY8, PIR, PLCXD1, PUDP, RAP2C, RBM3, RBMX, SASH3, SH3BGRL, SLC9A7, SNX12, SUV39H1, TBC1D25, TFE3, TIMM17B, TIMP1, UBL4A, UPRT, UTP14A, WWC3, ZBED1, ZBTB33

Column: supp_gr.275677.121_Supplemental_Table_S5.xlsx-NA12287-Gene
Caption: Supplemental Material
Genes (54): AKAP17A, APEX2, ARHGAP4, ATP7A, BTK, CD99L2, CENPI, DDX3X, EIF2S3, EOLA1, FMR1, GNL3L, GRIPAP1, GTPBP6, HCFC1, HUWE1, IDH3G, IDS, IL3RA, IRAK1, ITM2A, KDM5C, LAMP2, MAGED1, MAGED2, MAGEH1, MECP2, MED12, MED14, MORF4L2, MSL3, MTMR1, PDK3, PIR, PLCXD1, PRKX, PRPS2, SEPTIN6, SH3BGRL, SLC25A43, SLC25A5, SMC1A, SNX12, SUV39H1, TBC1D25, TBL1X, TLR7, TRAPPC2, TRMT2B, TXLNG, VMA21, WWC3, ZBED1, ZMYM3

Column: supp_gr.275677.121_Supplemental_Table_S5.xlsx-NA12749-Gene
Caption: Supplemental Material
Genes (54): AKAP17A, ARHGAP4, ATP6AP2, BCAP31, BTK, CENPI, DDX3X, DKC1, DMD, DOCK11, EIF1AX, EIF2S3, ELF4, EOLA1, FAM50A, FMR1, GRIPAP1, HCFC1, HUWE1, IDS, KDM6A, MAGED1, MED14, MORF4L2, MSL3, MSN, MTMR1, NSDHL, NXT2, P2RY8, PDK3, PIM2, PIR, PLCXD1, PRICKLE3, PRKX, SASH3, SH3BGRL, SLC25A6, SLC9A7, SMC1A, SNX12, STK26, TASL, TBC1D25, TCEAL4, TFE3, TIMM17B, TXLNG, USP9X, VMA21, XIAP, ZBED1, ZBTB33

Column: supp_gr.275677.121_Supplemental_Table_S5.xlsx-NA12751-Gene
Caption: Supplemental Material
Genes (82): AKAP17A, ARHGAP4, ARMCX3, ASMTL, BCOR, BEX2, BRWD3, BTK, C1GALT1C1, CCDC22, CD99L2, CYBB, DDX3X, DHRSX, DMD, DYNLT3, EIF1AX, EIF2S3, ELF4, FAM199X, FAM3A, FMR1, GRIPAP1, GSPT2, GTPBP6, HAUS7, HCFC1, IDS, INTS6L, IRAK1, ITM2A, KDM6A, KLF8, LAMP2, MAGED2, MAP7D3, MBNL3, MECP2, MED14, MTMR1, NSDHL, NXT2, P2RY8, PGRMC1, PHF6, PHF8, PIGA, PIM2, PIR, PRKX, PRPS2, PUDP, RBM3, SASH3, SAT1, SH3BGRL, SLC35A2, SLC9A7, SMS, SNX12, STK26, STS, TASL, TBC1D25, TBL1X, TCEAL4, TIMM8A, TIMP1, TLR7, TMSB4X, TRAPPC2, TSR2, UPF3B, UPRT, WDR44, WWC3, XIAP, YIPF6, ZBED1, ZBTB33, ZFX, ZNF275

Column: supp_gr.275677.121_Supplemental_Table_S5.xlsx-NA12761-Gene
Caption: Supplemental Material
Genes (64): AKAP17A, APOO, ARHGAP4, ARMCX3, ASMTL, ATP6AP1, BCAP31, CCDC22, CD99L2, CENPI, CFP, CXorf38, DDX3X, DNASE1L1, EIF2S3, EOLA1, FAM3A, FLNA, GDI1, GPR174, GRIPAP1, HCFC1, HMGB3, HNRNPH2, IDS, INTS6L, KDM5C, KDM6A, LAMP2, MAGED2, MAP7D3, MORF4L2, MSL3, NXT2, P2RY8, PDHA1, PHF8, PLCXD1, PPP2R3B, PRKX, PRPS2, PUDP, RBMX, RPL10, SASH3, SAT1, SEPTIN6, SLC25A43, SLC25A6, SLC38A5, SLC9A6, SMS, STEEP1, STK26, TBC1D25, TBL1X, TIMM17B, TMEM164, TMSB4X, TSR2, UPRT, WWC3, ZBED1, ZBTB33

Column: supp_gr.275677.121_Supplemental_Table_S5.xlsx-NA12813-Gene
Caption: Supplemental Material
Genes (65): AKAP17A, ARMCX3, ASMTL, ATP6AP1, ATP7A, BCOR, BEX2, C1GALT1C1, CENPI, CFP, DHRSX, DNASE1L1, DYNLT3, EDA2R, EIF1AX, ELF4, FAM3A, FLNA, GDI1, GPR174, HAUS7, HCFC1, HMGB3, IDS, IL3RA, IRAK1, LAMP2, MAGEH1, MAP7D3, MORF4L2, PDHA1, PDK3, PGK1, PGRMC1, PHKA2, PIR, PLCXD1, PRKX, PRPS2, PSMD10, PUDP, RAP2C, RPL10, SASH3, SEPTIN6, SLC25A43, SNX12, STK26, TAB3, TAF9B, TASL, TBC1D25, TBL1X, TCEAL4, TLR7, TMSB4X, TSC22D3, TXLNG, USP9X, VBP1, VMA21, ZBED1, ZMYM3, ZNF275, ZNF75D

Column: supp_gr.275677.121_Supplemental_Table_S5.xlsx-NA18520-Gene
Caption: Supplemental Material
Genes (70): AKAP17A, APEX2, ASMTL, ATP6AP2, BTK, C1GALT1C1, CCDC22, CD99L2, CDK16, CSTF2, CYBB, DMD, EDA2R, EIF2S3, ELF4, FAM3A, FLNA, FMR1, FTSJ1, G6PD, GDI1, GPKOW, GRIPAP1, HCFC1, HMGN5, HTATSF1, HUWE1, IDH3G, IDS, IRAK1, ITM2A, MAGED1, MAGED2, MBNL3, MED14, MSL3, OGT, PHF8, PIR, PLS3, PRKX, PRPS2, PUDP, RAB9A, RBMX, SASH3, SH3BGRL, SH3KBP1, SLC25A43, SLC25A6, SLC38A5, SLC9A6, SNX12, STK26, TAB3, TAF9B, TBL1X, TCEAL3, TCEAL4, TIMP1, TLR7, TMSB4X, TRAPPC2, TSC22D3, TSR2, TXLNG, UBA1, UBL4A, VBP1, ZBTB33

Column: supp_gr.275677.121_Supplemental_Table_S5.xlsx-NA20517-Gene
Caption: Supplemental Material
Genes (51): AKAP17A, APOO, ARHGAP4, ARMCX3, C1GALT1C1, CD99L2, DDX3X, EIF2S3, ELF4, FAM3A, FMR1, FUNDC1, GDI1, GRIPAP1, HCFC1, HUWE1, IDS, KDM5C, KDM6A, LAGE3, LAMP2, MAGED2, MED14, MID1IP1, MSL3, NSDHL, NXT2, P2RY8, PHF6, PIR, POLA1, PRKX, PUDP, RBMX, RPS4X, SLC25A5, SLC9A7, SMC1A, SNX12, STK26, STS, TCEAL4, TFE3, TIMM17B, UBL4A, UPRT, VBP1, VMA21, WWC3, XIAP, ZBTB33

Column: supp_gr.275677.121_Supplemental_Table_S5.xlsx-NA20541-Gene
Caption: Supplemental Material
Genes (41): AKAP17A, ARHGAP4, BTK, C1GALT1C1, CCDC22, CD99L2, DDX3X, DMD, ELF4, HUWE1, IDS, ITM2A, KDM6A, LAMP2, MAGEH1, MBNL3, MED12, MTMR1, P2RY8, PABIR2, PDK3, PIR, PJA1, PRKX, PUDP, SH3BGRL, SLC38A5, SLC9A7, SNX12, STK26, STS, TIMP1, TMSB4X, TRAPPC2, TXLNG, USP9X, UTP14A, XIAP, ZBED1, ZFX, ZMYM3

Column: supp_gr.275677.121_Supplemental_Table_S5.xlsx-NA20542-Gene
Caption: Supplemental Material
Genes (33): AKAP17A, APOO, ASMTL, DHRSX, DKC1, ELF4, GTPBP6, HCFC1, IDS, IRAK1, ITM2A, LAMP2, MED14, MSL3, MTMR1, PRKX, PUDP, RBM3, SAT1, SEPTIN6, SLC25A43, SLC25A5, SLC9A7, STK26, STS, TASL, TBC1D25, TIMP1, TMSB4X, TSC22D3, ZBED1, ZBTB33, ZNF275

Column: supp_gr.275677.121_Supplemental_Table_S5.xlsx-NA20772-Gene
Caption: Supplemental Material
Genes (52): AKAP17A, APEX2, APOO, ARMCX3, ATP6AP2, BRCC3, BTK, C1GALT1C1, CD99L2, CFP, CXorf65, DDX3X, DHRSX, EIF2S3, ELF4, EOLA1, FMR1, GRIPAP1, GTPBP6, HAUS7, HNRNPH2, IDS, INTS6L, ITM2A, LAMP2, MAGED1, MAGED2, MSL3, NONO, NXT2, P2RY8, PDHA1, PHF6, PPP2R3B, RPS4X, SLC25A6, SNX12, STS, TBC1D25, TBL1X, TIMM17B, TLR7, TRMT2B, TXLNG, UBA1, UPRT, USP9X, VBP1, ZBTB33, ZDHHC9, ZFX, ZNF275

Column: supp_gr.275677.121_Supplemental_Table_S5.xlsx-NA20773-Gene
Caption: Supplemental Material
Genes (67): AKAP17A, ARHGAP4, ARMCX2, ATG4A, CD99L2, CENPI, DHRSX, DYNLT3, EDA2R, EIF1AX, EIF2S3, FAM3A, FUNDC2, G6PD, GPR174, HAUS7, HCFC1, HMGB3, HPRT1, HUWE1, IDS, IRAK1, LAGE3, LAMP2, MAGED2, MAGEH1, MAP7D3, MORF4L2, MSL3, MSN, MTMR1, NXT2, P2RY8, PDHA1, PHF6, PHF8, PJA1, PPP2R3B, PRKX, PRPS2, PUDP, RBBP7, RLIM, SASH3, SAT1, SEPTIN6, SH3BGRL, SLC25A43, SLC38A5, SLC9A7, SMC1A, SMS, STS, THOC2, TLR7, TMLHE, TRAPPC2, TXLNG, UBA1, UBL4A, USP11, UTP14A, VMA21, XIAP, ZBED1, ZFX, ZNF275

Column: supp_gr.275677.121_Supplemental_Table_S5.xlsx-NA20800-Gene
Caption: Supplemental Material
Genes (48): AKAP17A, APOO, ARMCX3, ATP11C, BTK, CD99L2, CXorf38, DDX3X, DHRSX, DNASE1L1, EDA2R, EIF1AX, FAM199X, GK, GPR174, GRIPAP1, HCCS, LAMP2, MAP7D2, MAP7D3, MED14, MSL3, MTMR1, NSDHL, PHKA2, PIR, PRPS2, RLIM, RPS4X, RPS6KA3, SLC25A43, SLC25A6, SLC38A5, SLC9A7, SNX12, STEEP1, STK26, STS, TASL, TBL1X, TFE3, TIMM17B, TIMP1, TLR7, TMSB4X, TRAPPC2, XIAP, ZNF275

Column: supp_gr.275677.121_Supplemental_Table_S5.xlsx-NA20802-Gene
Caption: Supplemental Material
Genes (57): AKAP17A, APOO, ARHGAP4, ASMTL, BTK, C1GALT1C1, DHRSX, DKC1, EIF1AX, EIF2S3, ELF4, EMD, EOLA1, FAM3A, FMR1, G6PD, GRIPAP1, HCFC1, HMGN5, HTATSF1, IDS, INTS6L, IRAK1, LAGE3, LAMP2, MECP2, MORF4L2, MSN, MTMR1, P2RY8, PDHA1, PDK3, PGRMC1, PHF6, PHF8, PIR, PLP2, PUDP, SASH3, SEPTIN6, SH3BGRL, SLC25A5, SLC9A7, STEEP1, SUV39H1, TASL, TCEAL4, TFE3, TIMM17B, TIMP1, TLR7, TMSB4X, UBL4A, UPRT, VBP1, WWC3, ZBTB33

Column: supp_gr.275677.121_Supplemental_Table_S5.xlsx-HG00253-Gene
Caption: Supplemental Material
Genes (61): ALG13, ARMCX2, ARMCX3, ASMTL, BCAP31, BTK, CLIC2, CYSLTR1, DDX3X, DHRSX, DKC1, DMD, EDA2R, EIF1AX, EIF2S3, FAM3A, FMR1, GTPBP6, HCCS, HMGN5, HUWE1, IDS, IL3RA, IRAK1, ITM2A, MAGED1, MAGEH1, MAP7D2, MED14, MTMR1, NSDHL, NXT2, P2RY8, PDHA1, PHF6, PIGA, PIR, POLA1, PRKX, PUDP, SASH3, SEPTIN6, SH3BGRL, SLC9A7, SNX12, STEEP1, STK26, STS, TAF9B, TBC1D25, TLR7, TMEM164, TRMT2B, TXLNG, VBP1, VMA21, XIAP, ZBTB33, ZDHHC9, ZFX, ZNF275

Column: supp_gr.275677.121_Supplemental_Table_S5.xlsx-NA19159-Gene
Caption: Supplemental Material
Genes (114): ALG13, AMOT, ARAF, ARHGAP4, ARHGEF6, ASMTL, ATG4A, ATP11C, ATP6AP2, ATP7A, ATRX, BCOR, C1GALT1C1, CCDC22, CD99L2, CHM, CHST7, CTPS2, CUL4B, CYBB, CYSLTR1, DKC1, DMD, DOCK11, DYNLT3, EDA2R, EIF1AX, EIF2S3, ELF4, EOLA2, FAM3A, FLNA, FMR1, FTSJ1, FUNDC1, G6PD, GDI1, GPC4, GPKOW, GPR174, GRIPAP1, GSPT2, GTPBP6, HTATSF1, IDS, INTS6L, IRAK1, ITM2A, KDM6A, KIF4A, KLHL15, MAGED2, MAGT1, MAP7D3, MBNL3, MECP2, MED12, MED14, MTMR1, NSDHL, NXT2, OFD1, OGT, OTUD5, PABIR2, PDHA1, PGK1, PIGA, PIM2, PIN4, PLCXD1, PPP1R3F, PRAF2, PRICKLE3, PRPS2, PUDP, RAB39B, RBM3, RBM41, RLIM, RP2, RPL10, RPS6KA3, SEPTIN6, SLC25A43, SLC9A6, SLC9A7, SPIN4, STK26, STS, SUV39H1, TAF1, TAF9B, TBC1D25, TBL1X, TLR7, TMEM164, TXLNG, UBA1, UBL4A, UPF3B, UPRT, USP11, WDR13, WWC3, XIAP, ZBED1, ZBTB33, ZC4H2, ZDHHC9, ZFX, ZMYM3, ZNF275, ZNF41

Column: supp_gr.275677.121_Supplemental_Table_S5.xlsx-NA20819-Gene
Caption: Supplemental Material
Genes (54): ALG13, APOO, ARHGAP4, ARMCX2, ATP7A, C1GALT1C1, CCDC22, CD99L2, CYBB, DHRSX, DNASE1L1, DOCK11, EIF1AX, EIF2S3, ELF4, ELK1, EOLA2, GTPBP6, HCFC1, HMGN5, IRAK1, LAMP2, MAGEH1, MED12, MED14, MORF4L2, MSL3, MTMR1, P2RY8, PDK3, PIR, PRKX, PUDP, RRAGB, SEPTIN6, SH3BGRL, SLC25A43, SLC9A7, SNX12, STK26, SUV39H1, TASL, TBC1D25, TBL1X, TCEAL4, TFE3, TIMP1, TXLNG, USP9X, WWC3, XIAP, ZBED1, ZBTB33, ZFX

Column: supp_gr.275677.121_Supplemental_Table_S5.xlsx-HG00238-Gene
Caption: Supplemental Material
Genes (61): APEX2, ARMCX3, ASMTL, ATP6AP1, BTK, CD99L2, CENPI, DHRSX, DOCK11, EIF2S3, EOLA2, FMR1, FUNDC1, GPR174, GRIPAP1, GTPBP6, HAUS7, HCFC1, HNRNPH2, HUWE1, KDM6A, LAMP2, MAGED2, MAGEH1, MBNL3, MECP2, MED14, MSL3, MTMR1, NONO, NXT2, PHF8, PJA1, POLA1, PRKX, PUDP, RBBP7, RPL36A, SASH3, SEPTIN6, SLC25A43, SLC9A7, SMC1A, SNX12, TASL, TBC1D25, TBL1X, TCEAL4, TFE3, TIMM17B, TIMP1, TLR7, TMSB4X, TRAPPC2, USP11, VMA21, WWC3, XIAP, ZBED1, ZFX, ZNF275

Column: supp_gr.275677.121_Supplemental_Table_S5.xlsx-HG00315-Gene
Caption: Supplemental Material
Genes (76): APEX2, APOO, ARHGAP4, ARMCX2, ATP6AP1, ATP7A, BRCC3, C1GALT1C1, CCDC22, CD99L2, CENPI, CLIC2, DHRSX, DKC1, DMD, DNASE1L1, DOCK11, EDA2R, EIF2S3, EOLA2, ERCC6L, FMR1, GDI1, GEMIN8, GRIPAP1, HTATSF1, HUWE1, IDS, INTS6L, KDM6A, LAMP2, MAGED2, MAP7D3, MBTPS2, MED14, MTMR1, NXT2, P2RY8, PHF6, PRICKLE3, RBM10, RPL10, SASH3, SH3BGRL, SLC25A43, SLC25A5, SLC25A6, SLC9A7, SMC1A, SNX12, SPIN4, STEEP1, STS, SUV39H1, TAB3, TBC1D25, TBL1X, TFE3, TIMM17B, TLR7, TMEM164, TMSB4X, TRAPPC2, TSC22D3, TXLNG, UBA1, UTP14A, VBP1, VMA21, WWC3, XIAP, ZBED1, ZDHHC9, ZFX, ZMYM3, ZNF275

Column: supp_gr.275677.121_Supplemental_Table_S5.xlsx-NA12273-Gene
Caption: Supplemental Material
Genes (45): APEX2, APOOL, ARHGAP4, ARMCX2, ASMTL, ATP6AP1, BCOR, C1GALT1C1, DDX3X, EIF2S3, ELK1, FAM199X, FAM3A, FLNA, GDI1, GTPBP6, INTS6L, LAMP2, MAP7D3, MTMR1, P2RY8, PRICKLE3, PRKX, PUDP, RPL10, SASH3, SAT1, SLC25A43, SLC25A5, SLC25A6, SLC9A7, STS, TAB3, TBC1D25, TBL1X, TIMM17B, TLR7, TXLNG, UPRT, USP9X, VBP1, VMA21, ZBED1, ZFX, ZNF275

Column: supp_gr.275677.121_Supplemental_Table_S5.xlsx-NA12778-Gene
Caption: Supplemental Material
Genes (53): APEX2, ARMCX3, ASMTL, BTK, DKC1, DMD, EIF1AX, ELF4, FAM3A, FAM50A, G6PD, GNL3L, GRIPAP1, HCFC1, HDAC6, HUWE1, IDS, IRAK1, ITM2A, LAGE3, LAMP2, MAGED1, MAGEH1, MBNL3, MED12, MTMR1, NXT2, PGRMC1, PHF8, PIR, PRKX, PUDP, SASH3, SH3BGRL, SLC25A43, SLC9A6, SLC9A7, SMC1A, STS, TAB3, TCEAL4, TFE3, TIMM17B, TLR7, TSC22D3, TXLNG, UBL4A, USP9X, VMA21, ZBED1, ZBTB33, ZFX, ZMYM3

Column: supp_gr.275677.121_Supplemental_Table_S5.xlsx-NA20535-Gene
Caption: Supplemental Material
Genes (50): APEX2, APOO, ARHGAP4, ASMTL, BRCC3, BTK, CD99L2, DDX3X, ELF4, FMR1, GTPBP6, HCFC1, HNRNPH2, IDS, IRAK1, LAMP2, MAGED2, MAP7D3, MED14, MORF4L2, MSL3, P2RY8, PDK3, PHF6, PRKX, PRPS2, PUDP, SAT1, SLC25A43, SNX12, SUV39H1, TAB3, TASL, TBC1D25, TCEAL4, TIMP1, TLR7, TMEM164, TMSB4X, TXLNG, UBE2A, USP9X, UTP14A, VBP1, WAS, WWC3, XIAP, ZBED1, ZBTB33, ZNF275

Column: supp_gr.275677.121_Supplemental_Table_S5.xlsx-HG00176-Gene
Caption: Supplemental Material
Genes (52): APOO, ASMTL, ATP6AP2, BTK, C1GALT1C1, DDX3X, DKC1, DOCK11, EIF1AX, ELF4, FAM199X, FAM3A, FMR1, G6PD, HCFC1, HNRNPH2, HTATSF1, HUWE1, IDS, INTS6L, KDM5C, LAGE3, LAMP2, MAGED1, MAGED2, MBNL3, MED14, MSL3, MSN, NKRF, P2RY8, PDK3, PHF6, PIN4, PIR, SASH3, SAT1, SLC25A43, SLC9A7, STK26, STS, TAF9B, TCEAL4, TIMP1, TLR7, TMSB4X, UBL4A, UTP14A, VBP1, ZBED1, ZBTB33, ZNF275

Column: supp_gr.275677.121_Supplemental_Table_S5.xlsx-HG00330-Gene
Caption: Supplemental Material
Genes (58): APOO, ASMTL, ATRX, BRCC3, C1GALT1C1, CCDC22, CD99L2, CSTF2, CYBB, DDX3X, DKC1, DMD, EIF1AX, EIF2S3, ELF4, FAM3A, FMR1, G6PD, HUWE1, IDS, INTS6L, ITM2A, LAGE3, LAMP2, MAGED2, MAP7D2, MED12, MED14, MTMR1, PDK3, PHF8, PIR, PRICKLE3, PRKX, PUDP, RLIM, SASH3, SH3BGRL, SLC25A6, SMC1A, SMS, SNX12, STS, SUV39H1, TASL, TBL1X, TMSB4X, TRAPPC2, TXLNG, UBA1, UBL4A, UPRT, VMA21, XIAP, ZBED1, ZBTB33, ZFX, ZNF275

Column: supp_gr.275677.121_Supplemental_Table_S5.xlsx-NA12275-Gene
Caption: Supplemental Material
Genes (84): APOO, ARHGAP4, ARMCX3, ARMCX6, ATP11C, ATP6AP1, ATP7A, ATRX, CD99L2, CENPI, CLIC2, CXorf38, CYSLTR1, DHRSX, DMD, DNASE1L1, EDA2R, EIF1AX, EIF2S3, ELF4, EMD, EOLA1, FAM199X, FLNA, GDI1, GTPBP6, HCFC1, HDAC8, IDS, INTS6L, IRAK1, ITM2A, LAMP2, MAGED1, MAGEH1, MED14, MSL3, MTMR1, NONO, NSDHL, NXT2, OGT, P2RY8, PDHA1, PDK3, PGK1, PHF6, PIGA, PIM2, PIR, PRKX, PUDP, RBM10, RENBP, RPL10, RPS4X, RPS6KA3, SASH3, SAT1, SEPTIN6, SLC25A43, SLC9A7, SMS, SNX12, STK26, STS, TAF9B, TBC1D25, TBL1X, TCEAL4, TIMP1, TLR7, TRAPPC2, TSPYL2, UPRT, VBP1, VMA21, WDR44, WWC3, XIAP, ZBED1, ZFX, ZNF275, ZNF75D

Column: supp_gr.275677.121_Supplemental_Table_S5.xlsx-HG00173-Gene
Caption: Supplemental Material
Genes (33): ARHGAP4, ARMCX3, BRCC3, BTK, C1GALT1C1, CYBB, EBP, ELF4, ELK1, EOLA1, HCFC1, IRAK1, ITM2A, LAMP2, MAGED1, MAGED2, MAGEH1, MSL3, MTMR1, NONO, P2RY8, RBM10, RPS4X, SEPTIN6, SH3BGRL, SUV39H1, TXLNG, UBL4A, VBP1, WWC3, ZBED1, ZBTB33, ZMYM3

Column: supp_gr.275677.121_Supplemental_Table_S5.xlsx-HG00232-Gene
Caption: Supplemental Material
Genes (43): ARHGAP4, ASMTL, BTK, CD99L2, CLIC2, DDX3X, DNASE1L1, DOCK11, EOLA2, HNRNPH2, HTATSF1, IDS, ITM2A, KDM5C, LAMP2, MAGED1, MAGED2, MBNL3, MED14, MSL3, MSN, NSDHL, P2RY8, PABIR2, PHF8, PIR, PUDP, RPS4X, SASH3, SAT1, SEPTIN6, SLC25A43, SLC25A5, STK26, TASL, TCEAL4, TIMP1, TRAPPC2, VBP1, WWC3, XIAP, ZBED1, ZBTB33

Column: supp_gr.275677.121_Supplemental_Table_S5.xlsx-HG00233-Gene
Caption: Supplemental Material
Genes (41): ARHGAP4, ASMTL, C1GALT1C1, CASK, DDX3X, DKC1, DMD, DNASE1L1, DOCK11, EIF2S3, ELF4, HCFC1, HDAC6, IDS, IL3RA, IRAK1, LAMP2, MAGED2, MAP7D3, MED14, MSL3, P2RY8, PDK3, PHF6, PRICKLE3, PRKX, RBBP7, RBM10, SASH3, SATL1, SLC9A7, STK26, TBC1D25, TBL1X, TIMP1, TRAPPC2, TXLNG, WWC3, XIAP, ZFX, ZNF275

Column: supp_gr.275677.121_Supplemental_Table_S5.xlsx-NA20757-Gene
Caption: Supplemental Material
Genes (51): ARHGAP4, ARMCX3, C1GALT1C1, CCDC22, CENPI, DHRSX, DMD, DNASE1L1, EIF1AX, EIF2S3, FMR1, GK, GRIPAP1, HAUS7, HDAC6, HUWE1, IDS, ITM2A, LAMP2, MAGED2, MBNL3, MTMR1, PHF6, PHF8, PIN4, PIR, PRKX, PRPS2, RBM3, RPS4X, SASH3, SLC25A43, SLC25A5, SLC25A6, SNX12, STK26, TBC1D25, TFE3, TIMM17B, TIMP1, TMSB4X, TRAPPC2, TSR2, TXLNG, USP11, USP9X, UTP14A, VMA21, XIAP, ZBED1, ZMYM3

Column: supp_gr.275677.121_Supplemental_Table_S5.xlsx-HG00339-Gene
Caption: Supplemental Material
Genes (46): ARMCX3, ATG4A, ATRX, DDX3X, DYNLT3, EIF1AX, EIF2S3, ELF4, GRIPAP1, GTPBP6, HCFC1, HTATSF1, HUWE1, IDS, ITM2A, LAMP2, MAGEH1, MAP7D3, MED14, MORF4L2, PDK3, PGRMC1, PRKX, PRPS2, RBMX, RPS6KA3, SASH3, SAT1, SH3BGRL, SLC25A5, SLC25A6, SMS, SNX12, SUV39H1, TASL, TFE3, THOC2, TIMM17B, TLR7, TMSB4X, TXLNG, USP9X, UTP14A, VMA21, ZBED1, ZBTB33

Column: supp_gr.275677.121_Supplemental_Table_S5.xlsx-HG00361-Gene
Caption: Supplemental Material
Genes (20): ATRX, EIF2S3, IL2RG, KDM5C, MAGED2, MTMR1, PDK3, PHKA2, RPS4X, SASH3, SAT1, SLC25A5, SLC35A2, SLC9A7, SMS, TMSB4X, TRMT2B, XIAP, ZBTB33, ZMYM3

Column: supp_gr.275677.121_Supplemental_Table_S5.xlsx-NA12400-Gene
Caption: Supplemental Material
Genes (48): BTK, C1GALT1C1, CENPI, CHIC1, CYSLTR1, DHRSX, EIF1AX, EIF2S3, EOLA1, FAM3A, FLNA, FMR1, HAUS7, HCFC1, HDAC8, HTATSF1, IDS, IRAK1, KDM6A, LAMP2, MAGED1, MAGED2, MTMR1, NXT2, P2RY8, PDK3, PHF6, PPP2R3B, PRKX, PUDP, RLIM, RPS4X, SAT1, SLC25A6, STK26, TAF9B, TCEAL4, TLR7, TMSB4X, TRAPPC2, TXLNG, UTP14A, VMA21, XIAP, ZBED1, ZBTB33, ZFX, ZNF275

Column: supp_gr.275677.121_Supplemental_Table_S5.xlsx-NA20530-Gene
Caption: Supplemental Material
Genes (10): FLNA, HUWE1, ITM2A, MTMR1, PHF6, PIR, PRKX, TIMM17B, TXLNG, VMA21

Column: supp_gr.275677.121_Supplemental_Table_S4.xlsx-Supplemental_Table_S4-Gene
Caption: Supplemental Material
Genes (307): ABCB7, ACOT9, ACSL4, AIFM1, AKAP17A, ALG13, AMER1, AMMECR1, AMOT, AP1S2, APEX2, APOO, APOOL, ARAF, ARHGAP4, ARHGAP6, ARHGEF6, ARMCX2, ARMCX3, ARMCX5, ARMCX6, ASMTL, ATG4A, ATP11C, ATP6AP1, ATP6AP2, ATP7A, ATRX, BCAP31, BCOR, BEX2, BEX4, BRCC3, BRWD3, BTK, C1GALT1C1, CASK, CCDC22, CCNQ, CD99L2, CDK16, CENPI, CETN2, CFP, CHIC1, CHM, CHST7, CLIC2, COX7B, CSTF2, CTPS2, CUL4B, CXorf38, CXorf65, CYBB, CYSLTR1, DDX3X, DHRSX, DIAPH2, DKC1, DMD, DNASE1L1, DOCK11, DYNLT3, EBP, EDA2R, EIF1AX, EIF2S3, ELF4, ELK1, EMD, ENOX2, EOLA1, EOLA2, ERCC6L, FAM133A, FAM199X, FAM3A, FAM50A, FLNA, FMR1, FOXO4, FTSJ1, FUNDC1, FUNDC2, G6PD, GDI1, GEMIN8, GK, GLA, GNL3L, GPC4, GPKOW, GPR174, GRIPAP1, GSPT2, GTPBP6, HAUS7, HCCS, HCFC1, HDAC6, HDAC8, HEPH, HMGB3, HMGN5, HNRNPH2, HPRT1, HSD17B10, HTATSF1, HUWE1, IDH3G, IDS, IGBP1, IKBKG, IL1RAPL1, IL2RG, IL3RA, INTS6L, IRAK1, ITM2A, KDM5C, KDM6A, KIF4A, KLHL15, KRABD4, LAGE3, LAMP2, LAS1L, MAGEA3, MAGEA6, MAGED1, MAGED2, MAGEH1, MAGT1, MAP3K15, MAP7D2, MAP7D3, MBNL3, MBTPS2, MCTS1, MECP2, MED12, MED14, MID1IP1, MMGT1, MORF4L2, MOSPD2, MPP1, MSL3, MSN, MTCP1, MTMR1, NAA10, NAP1L2, NKAP, NKRF, NONO, NSDHL, NXT2, OCRL, OFD1, OGT, OTUD5, P2RY10, P2RY8, PABIR2, PBDC1, PDHA1, PDK3, PGK1, PGRMC1, PHF6, PHF8, PHKA2, PIGA, PIM2, PIN4, PIR, PJA1, PLCXD1, PLP2, PLS3, PLXNA3, PNPLA4, POF1B, POLA1, PORCN, PPP1R3F, PPP2R3B, PQBP1, PRAF2, PRDX4, PRICKLE3, PRKX, PRPS1, PRPS2, PSMD10, PUDP, RAB33A, RAB39B, RAB9A, RADX, RAP2C, RBBP7, RBM10, RBM3, RBM41, RBMX, RBMX2, RENBP, RLIM, RNF113A, RP2, RPGR, RPL10, RPL36A, RPL39, RPS4X, RPS6KA3, RRAGB, RTL8C, SASH3, SAT1, SCML1, SEPTIN6, SH3BGRL, SH3KBP1, SLC10A3, SLC25A43, SLC25A5, SLC25A6, SLC35A2, SLC38A5, SLC9A6, SLC9A7, SMC1A, SMS, SNX12, SOWAHD, SPIN3, SPIN4, SSR4, STAG2, STEEP1, STK26, STS, SUV39H1, SYAP1, TAB3, TAF1, TAF9B, TAFAZZIN, TASL, TBC1D25, TBC1D8B, TBL1X, TCEAL1, TCEAL2, TCEAL3, TCEAL4, TCEAL8, TFE3, THOC2, TIMM17B, TIMM8A, TIMP1, TLR7, TMEM164, TMEM187, TMLHE, TMSB15B, TMSB4X, TRAPPC2, TRMT2B, TSC22D3, TSPYL2, TSR2, TXLNG, UBA1, UBE2A, UBL4A, UBQLN2, UPF3B, UPRT, USP11, USP9X, UTP14A, VBP1, VMA21, WAS, WDR13, WDR44, WDR45, WWC3, XIAP, YIPF6, ZBED1, ZBTB33, ZC4H2, ZDHHC9, ZFX, ZMYM3, ZNF182, ZNF275, ZNF41, ZNF75D, ZXDB

Column: supp_gr.275677.121_Supplemental_Table_S2.xlsx-Supplemental_Table_S2-gene
Caption: Supplemental Material
Genes (140): ABCD1, ACOT9, AIFM1, AKAP17A, AMER1, AMOT, APOO, ARHGAP4, ARHGAP6, ARMCX3, ASMTL, ATP7A, ATRX, BCLAF3, BCOR, BEX2, BEX4, BRCC3, BRWD3, BTK, C1GALT1C1, CCDC22, CCNQ, CD99, CD99L2, CENPI, CHIC1, CHM, CLIC2, CYBB, DDX3X, DHRSX, DKC1, DNASE1L1, DOCK11, DYNLT3, EBP, EIF2S3, ELF4, EOLA2, FAAH2, FAM199X, FAM3A, FAM50A, FTSJ1, G6PD, GPR174, GTPBP6, HCFC1, HMGB3, IDS, IL1RAPL1, IL3RA, INTS6L, ITM2A, KDM5C, KLHL15, LAMP2, MAGEH1, MAP7D2, MBTPS2, MED12, MED14, MORF4L2, MPP1, MSL3, MTCP1, MTMR1, NEXMIF, NONO, NSDHL, NXT2, OGT, P2RY8, PDK3, PGK1, PIR, PJA1, PLCXD1, PLXNA3, POF1B, PPP2R3B, PRICKLE3, PRKX, PRPS1, PRPS2, PUDP, RAB39B, RBM10, RBM3, RBMX, RENBP, RPS4X, RRAGB, SAT1, SEPTIN6, SLC25A43, SLC25A6, SLC38A5, SLC9A7, SNX12, SPIN2B, SPIN3, STEEP1, STK26, SUV39H1, TAB3, TAF1, TASL, TBC1D25, TCEAL4, TCEANC, TMEM164, TMEM187, TMSB15B, TMSB4X, TRMT2B, TRO, TSPYL2, TXLNG, UBL4A, UBQLN2, UPF3B, USP9X, VAMP7, VBP1, VMA21, WDR13, WDR44, WDR45, WWC3, XIAP, ZBED1, ZMAT1, ZNF275, ZNF280C, ZNF41, ZNF75D, ZRSR2, ZXDB
